Paper: PMC11579764
Source: Rummagene, which extracts columns of genes from supplementary tables. Genes are given as human symbols even where the study used another organism, and not in the table's order.

Column: ao4c08010_si_001.pdf-6-Gene_name
Genes (9): UBA1, APOO, ATP5F1A, FUNDC1, HCCS, ATP5F1B, ATP6AP2, IMMT, RBBP7
